Source: Rummagene, which extracts columns of genes from supplementary tables. Genes are given as human symbols even where the study used another organism, and not in the table's order.

Genes (8): CAT, GAPDH, KRT1, KRT10, KRT13, LORICRIN, RIPK3, SOD1
Column: cimb-44-00275.nxml--Targets
Caption: and necrosis marker of receptor-interacting serine/threonine-protein kinase 3 (RIPK3). Primer sequences are listed in **Table 1**  Primer sequences for real-time PCRGAPDHloricrinKRT1KRT10KRT13KGF1 (FGF7)KGF2 (FGF10)SOD1CATHO1NFR2Caspase 3Caspase 7RIPK3

Paper: PMC9498150
